Gene lists read by software from the paper's tables and supplementary files (Rummagene). Names were converted to human gene symbols, whatever the organism studied; row order is not kept.

Genes (17): BDNF, CRP, ENO2, GFAP, IL10, IL6, LBP, LCN2, MBL2, MMP10, MMP12, MMP13, MMP2, MMP3, MMP7, MMP9, TIMP1
Column: BRB3-13-e3230-s002.docx-0-Biomarker
Caption: of the first 50 patients into the trial to increase the feasibility; Supplemental Figure **S1**  SUPPLEMENTAL TABLE S1 Methods of biomarker measurement.SUPPLEMENTAL TABLE S2 Baseline characteristics of the study population.SUPPLEMENTAL FIGURE S1 Schematic time line of the study.SUPPLEMENTAL FIGURE S2 Correlations between MMP‐3, FABP, and IL‐8 concentrations at 24 and 72 h and the minimum temperature reached in patients treated with hypothermia  Click here for additional data file

Paper: PMC10636403
